Source: Rummagene, which extracts columns of genes from supplementary tables. Genes are given as human symbols even where the study used another organism, and not in the table's order.

Genes (8): C3 FCER1A FCGR2A FCGR2B FCGR3A GATA2 IL33R MS4A2
Column: ijms-24-07029.nxml--Gene

Paper: PMC10139019
